Paper: PMC9905825
Gene lists read by software from the paper's tables and supplementary files (Rummagene). Names were converted to human gene symbols, whatever the organism studied; row order is not kept.

Column: fnins-16-1035444.nxml--Unnamed_0
Caption: of these proteins and further assessed the most promising regulatory targets (Figures 11, 12). **Table 1**  The changes of 25 potential targets in mRNA expression under different intervention conditions in SH-SY5Y cells and wild-type (C57) miceGeneSIRT4RPL6LPLPGDHMGCS1TPI1BCKDHBECHDC1UTP11POLR3BACSS2RSL24D1RBM28MRPL13MRT04PPP2R1BAC0X1S0D1ME1RPS27ACAT2LDHAFABP4IDH1RRP8TSR1
Genes (23): ACSS2, RPL6, RPS27, LPL, PPP2R1B, SIRT4, TSR1, IDH1, ECHDC1, ACAT2, TPI1, RSL24D1, MRPL13, PGD, BCKDHB, LDHA, ME1, RRP8, RBM28, POLR3B, FABP4, UTP11, HMGCS1
